Source: Rummagene, which extracts columns of genes from supplementary tables. Genes are given as human symbols even where the study used another organism, and not in the table's order.

Genes (145): ABCC2 ACSL1 ACTB ADAM9 ADAMTS5 ADAT1 AKR1B1 APBB2 APLP2 ARF1 ARFGEF1 ARID3A ATP4A CA13 CAPZA1 CARD9 CD164 CD36 CHGA CHST15 CLMP CLTC CLTRN CMTM7 COMMD2 COX11 COX5A CREBZF CSH1 CTIF CTSV CXCL1 CYB5R3 CYP4F2 DBNL DGKB DNLZ DNM3 EFNB2 EIF2S1 EIF3B EMP2 EXD3 EZR FAM234A FBN2 FITM2 GIPR GLMP GLYR1 GNPAT GUCY2D HAMP HDAC4 HIF1A HSF5 HSPH1 IFNA1 IL18 ITGA4 JAKMIP2 KAT2B KCNK2 KHDC4 LILRB1 LIPT2 LNX1 LYN LYZL4 MAD2L1BP MANSC1 MAOA MAPK13 MCU MST1R MTARC2 MYC NDUFA3 NDUFA5 NDUFB10 NEUROD2 NFAT5 NOCT NOS3 NUP62 OR10G4 OR6T1 PABIR1 PAF1 PATJ PCBP4 PCSK1 PER3 POLR3A PPARG PRAP1 PRF1 PRICKLE1 PRLHR PRPF39 PTCH2 PTPN1 PUF60 PYCR2 PYDC1 RASGRP1 RGL1 RHPN1 RND3 RPS3 RPS6KA3 RRAGD RRP7A S1PR3 SCARF1 SCFD1 SEMA3B SF3B2 SLC2A4 SLC31A2 SLC39A13 SLC4A4 SLC9A9 SLCO4C1 SMARCA4 SNRPB SORD SPARC TES TLCD3A TLR7 TMEM150A TMX1 TNFAIP6 TP53 TP53I11 TSPAN1 TSPAN31 UBE2H UBQLN2 VILL VPS53 VTN ZBTB1 ZEB2
Column: EMS117977-supplement-Supplementary_Data2.xlsx-6235_preselected_GeneSets-Unnamed_485
Caption: run the final BubbleMap analysis, we used a total of 24 selected gene sets (**Supplementary Data 2**)

Genes (143): AATF ADAMTS6 ADAR AKAP6 AMOT ANKFY1 ANKLE1 ARHGAP15 ARTN AURKAIP1 B4GALNT1 BAP1 BHLHE40 BPNT2 C1R CALM1 CARD9 CCKBR CCL4 CDH23 CLEC4D COL19A1 COPS5 CR2 CRACR2B CSH2 CSTF1 CXCR4 CYFIP1 DAPK3 DEFA1 DEFA3 DIO2 DLG4 DNM1 EDNRB EFNB2 EHD2 EI24 ENOSF1 EXTL1 FAM3C FGF5 FNDC4 GABRG1 GCM2 GCNT3 GLDN GPC3 GRIN1 GSK3A HESX1 HMGN5 HNRNPAB HSPA1A HSPA2 HSPA8 IGFBP3 IL18BP IL1RAPL1 IRF4 ITGAM ITIH1 KPNA4 LAPTM4B LMNA MEF2C MIF MMUT MST1R MTARC1 MTX1 MUC13 NAA60 NCBP2 NDUFB1 NEUROD6 NFIB NLRX1 NOS3 NOX5 NRIP3 OR10G7 PALM2AKAP2 PCDHGA11 PDGFB PEPD PHF20L1 PKD2L1 PLA2G1B PLPPR1 PMP22 PPFIA2 PPME1 PPP3R1 PRKACA PROZ PRPF31 PRSS23 PSEN1 PSMA6 PSMD4 PTGS2 PTPN1 PTPN11 RABIF RBM18 RDH12 RMI2 RNF43 RTKN2 S100A1 S100A6 SCG3 SDHAF3 SERPINB2 SFXN4 SIAH3 SIPA1 SLC22A2 SLC2A4 SLC39A8 SLC9A6 SMAGP SOX10 SPDL1 STK35 TINAGL1 TLN1 TMEM135 TPM1 TRPV5 TSEN15 TUBA4B TUBB2B TXNRD1 UBB UGT1A1 UIMC1 VIT WNT3A ZCCHC24 ZWILCH
Column: EMS117977-supplement-Supplementary_Data2.xlsx-6235_preselected_GeneSets-Unnamed_486
Caption: run the final BubbleMap analysis, we used a total of 24 selected gene sets (**Supplementary Data 2**)

Genes (142): ABCC1 ACTB ADAMTS7 AGTPBP1 AP5S1 APOB ARF3 ARHGAP12 ATP1A1 ATP4A ATP5F1A BMP2K BTK CAMK2A CAMSAP1 CASKIN1 CAV3 CCDC92 CCL5 CD180 CD247 CD33 CFAP65 CLC CRY1 CRYAB CSHL1 DEPTOR DOCK3 DPH5 DUSP18 DYNC1I1 EFTUD2 EIF5 EPX ERN1 EYA1 FGF7 FKBP3 GABRA4 GCKR GK2 GLI3 GPHA2 GSTM5 HAUS8 HCRTR1 HEMK2 HIC1 HLA-DRB5 HORMAD1 HTR1A HTR7 ID3 IFNA1 IL1B IL6 ITGA5 ITGA6 KANK1 LASP1 LIMA1 LMNB1 MAFB MAP1LC3A MAP3K4 MASP1 MBTD1 MCUR1 ME1 MMP3 MRPL33 MST1 MTPN MUC5AC NDUFAF5 NECTIN3 NPAS2 OGDHL OPRM1 OR51V1 OR8B3 PAQR5 PDCD6 PDHA1 PDHX PLA2R1 PLCD1 PML PPP1R14A PPP1R15A PSMA3 PSMB10 PSME4 PTDSS1 PTPRK RBM45 RCAN1 RELA REM2 RFWD3 RGS6 RNF14 RUNX1T1 S100A9 SAMD10 SEMA3A SERPINH1 SLC13A3 SLC25A25 SLC39A10 SLC9A5 SMARCA2 SNRPB2 SNX24 SPRYD4 SRSF12 SS18L2 STOML2 SULT2B1 SUPT4H1 TAC3 TACSTD2 TBCD TCEAL5 TIMELESS TLR9 TP53BP2 TRIM13 TUBGCP5 TUFT1 UBE2D3 VAC14 VCAM1 VIM VPS26A WDR75 WDR83 WRAP53 XRCC6 ZFHX4 ZKSCAN1
Column: EMS117977-supplement-Supplementary_Data2.xlsx-6235_preselected_GeneSets-Unnamed_487
Caption: run the final BubbleMap analysis, we used a total of 24 selected gene sets (**Supplementary Data 2**)

Genes (142): ACOT6 ADAMTS8 ADGRA2 AGPAT3 AMMECR1L APP ARHGAP12 ARHGEF18 ARHGEF7 ASS1 ATOX1 BAG6 BAIAP2L1 BIRC3 BTG3 C1QC CAMK2B CAPN12 CAST CAT CC2D2A CCN1 CD24 CD244 CD34 CDK14 CDKN2B CENPM CFAP157 CHI3L2 CLIC4 CLMN CMTM3 COASY COPS5 CORO1C CRYGS CTF1 CYTIP DAPK3 DARS2 DDX56 DERL2 DHRS2 DMPK DOHH ELMOD2 FAM110D FYN GADD45B GADD45GIP1 GATD3 GGT5 GPD2 GPR21 GRHL3 GSKIP GSN HADH HEYL HFM1 HNF1A ICOS IMPDH2 ISG20 KCNMA1 KLK11 LDLRAD4 LGALS2 LRRC8A LSM14B MGLL MMGT1 MPP4 MPV17L2 MRPL36 MRPS9 MX2 NAAA NDUFA13 NDUFAF4 NDUFS5 NECTIN4 NEDD4 NFYA NLRP12 NPY1R NR2F2 NTRK1 OR8A1 OR8S1 PAFAH1B1 PHF6 PLK1 PPID PPP1R15B PPP1R9A PRKCA PRPF6 PSMB8 PSMD3 PSMD8 PSRC1 PTN PTPRF RBBP7 RCE1 RELA RFC4 RPS11 RSU1 RYR2 SATB2 SDF2 SHISA5 SHROOM1 SLIT3 SMO SPP2 STAT5B TAF1A TAGAP TLE5 TNFSF11 TP53INP2 TRAPPC4 TRH TRIAP1 TRO TRPV4 TXNIP TYRO3 TYROBP UMPS UNC50 UROS VAMP2 VEGFA WNT11 XCL2 XPO1 ZAP70
Column: EMS117977-supplement-Supplementary_Data2.xlsx-6235_preselected_GeneSets-Unnamed_488
Caption: run the final BubbleMap analysis, we used a total of 24 selected gene sets (**Supplementary Data 2**)

Genes (139): ACP3 ACTL7B ACTR1B ADAMTS9 ADAMTSL2 ADAR AGPAT5 AMOTL2 AP2M1 ATP5F1D BST2 BTG2 C19orf12 C1orf122 C2orf42 CALM2 CAV2 CCDC90B CD96 CDC34 CDH5 CDK2 CENPV CHCHD10 CISD2 CNOT1 COL6A1 CORO1C CSNK1G1 CTNND2 CX3CL1 DBF4 DIAPH2 DNAJA3 DPYD E2F1 EEPD1 EIF2AK1 EIF2D ERBB3 ERGIC1 ERRFI1 FAM110A FOXN3 GALNT1 GLRX5 GNAI1 GNL3L GPR160 GRIK3 GRIP1 HEYL HIPK1 HK3 HNRNPU HPGD ICOSLG IDH3G IFNL1 IGSF22 IL17RC IL18 IL1B JADE1 KCNQ5 KCTD12 KPNA3 LBP LCK LEP LRRK2 MAFK MANF MASP1 MCL1 MECR MR1 MRPL55 MTMR12 MUL1 MUSK MYADML2 NAA35 NAGA NAMPT NCKIPSD NDUFB2 NEDD8 NMNAT1 NOS1 NUCLEOLIN OR2S2 OR6C1 PDE12 PDGFB PGLYRP3 PIN4 PPID PRKCH RARA RBFOX2 RCC1 RHOBTB3 RMDN3 RUSC1 SCAMP1 SEMA6D SERPINA5 SETDB1 SH2D1A SKIDA1 SKP1 SLC25A47 SLC35B3 SLC4A9 SLC7A3 SMAD3 SMS SMYD2 SNURF SRD5A1 SYNPO TCF4 TIMM50 TNFAIP3 TNFRSF14 TNFRSF8 TOMM20L TRAF4 TRPC7 TTLL4 TXNDC12 UNC79 UPB1 UTP25 VPS52 VSTM2L WDR83 ZEB2
Column: EMS117977-supplement-Supplementary_Data2.xlsx-6235_preselected_GeneSets-Unnamed_489
Caption: run the final BubbleMap analysis, we used a total of 24 selected gene sets (**Supplementary Data 2**)

Genes (138): ABI3BP ACTR2 ADAMTSL1 ADAR ADGRF5 AHSA1 AIF1 ANKRD13D APOE AQP9 ATP5PD AZGP1 BTBD9 CALM1 CCL15 CCL2 CCL3 CCT4 CD164 CD38 CD44 CDK2AP2 CKMT1B CLEC4E CLEC5A COX6C COX7B COX8A CRB1 CXCL1 DAB2IP DCPS DDX39A DFFB DMTN DRD2 DYNC1LI2 EDN2 EIF1AY EIF5A ENOPH1 ETV4 FAM107B FAM76B FETUB FGF4 FOS GABRG2 GGT5 GIGYF1 GLRX2 GNS GPSM3 GREM1 GRM1 H2BC9 HDGFL3 HLA-DRB4 IER2 IGF2BP2 IL13RA1 ITGB6 JAG1 JPH1 KGD4 KIAA0040 KL LARGE1 LEF1 LGALS1 LITAF LLGL1 LRP1B LTBP2 MAP2K2 MAP3K14 MBOAT2 MDH1B MFSD6 MGAT4B MTRF1L MYCBPAP NDUFA12 NDUFA2 NEO1 NEUROD6 NPRL2 NPTX1 NRK NRP1 OR2L8 OR4N2 OTUD5 PDE6G PHF1 PHYKPL PIK3R3 PIK3R4 PITPNM3 PMF1 POLE2 POU5F1 PROCR PROK2 PTPRF QSOX2 RAB27A RAB7A RAP1B RASL10A RBM24 RIGI RNF144B RPL28 SBF1 SIKE1 SKIDA1 SLC12A4 SLC25A1 SLC30A2 SLC9A8 SMAD4 SMAGP SOX9 SPAST SPTAN1 TFDP2 TMEM39A TNIP3 TREH TRIM15 TSPOAP1 UBE2D3 UBE2F UCHL3 USP6NL UST VMA21
Column: EMS117977-supplement-Supplementary_Data2.xlsx-6235_preselected_GeneSets-Unnamed_490
Caption: run the final BubbleMap analysis, we used a total of 24 selected gene sets (**Supplementary Data 2**)

Genes (136): A2M ACSM2B ADAMTSL2 ADIPOQ AKR1A1 AKR1B1 AQP3 ARHGAP20 ARL5A ATP1B2 ATP2A1 BCL10 CALM2 CAV1 CCK CCN1 CD96 CDC5L CFL2 COPZ2 COQ10B COX14 CPB2 CUL2 CXCL10 DAB2 DENND1B DLK1 DNAJC5B DNMT1 EDEM1 EIF3E ENSA ERFE FBLN1 FOXC1 FSTL3 GABRB2 GARRE1 GHRHR GJA3 GRM2 GTF2A1L HES5 HLA-DMB HLA-DRA HLA-DRB5 HMBS HMOX2 HNRNPA1 HOXD12 HSPA1A HTR2C IDI1 IER3 IFNK IGL ILRUN INPPL1 KHSRP KMT5A KRT83 KYAT1 LGALS3 LIAS LYZ MAP3K1 MARCKSL1 MGMT MICB MYCN NCK1 NDRG2 NLRX1 NMB NME6 NNMT NPC1L1 NPFF NSG1 NT5E OLA1 OR13C4 OR4K2 OSBP OXA1L PCK1 PGLYRP1 PHB1 PIEZO1 PKM PLA2G15 PLEKHH3 POU1F1 PPM1A PRKCG PTGS2 PTPRG RFC3 S100G SAE1 SESN1 SLAMF1 SLC1A7 SLC25A20 SLC36A1 SMS SNCB SOCS7 SORCS3 SRSF2 SSH2 SSR1 STING1 SUSD4 SYBU SYTL5 TCF7 TGM7 TIMP4 TOMM34 TREML4 TRPV6 TTN UPK3A USP2 USP4 VDAC1 VKORC1L1 WASHC2C YKT6 ZBTB16 ZC3HAV1 ZFP36L1 ZIC1 ZNF785
Column: EMS117977-supplement-Supplementary_Data2.xlsx-6235_preselected_GeneSets-Unnamed_491
Caption: run the final BubbleMap analysis, we used a total of 24 selected gene sets (**Supplementary Data 2**)

Genes (137): AAMDC ABCA2 ABCA5 ADAMTSL3 ADCYAP1 ANKIB1 ANP32E APOA1 APOBEC3A ART1 ASPN ATP4A ATP6AP1 AUH BLTP1 BRK1 CAMK1D CAMK2G CARMIL3 CD4 CDC42EP3 CDK19 CHPF CHRNA4 CHST9 CLN5 CLN6 CLSTN1 CNIH3 COL5A1 CXCL11 CYB5A CYLC1 DACT1 DCAF10 DEFB103B DEFB108B DGCR8 DHCR24 DNAI4 DOCK11 ELMOD1 ENSA EPHA4 ERBB2 ESD EVA1B F2RL1 FAT1 FDXR FGF19 FRZB FYCO1 GOLGA8A GOLPH3 GOT2 GSTA1 HBS1L HES1 HOXA6 HOXB3 HRG HSPA1B IER5L IFI44L IL1R2 ITGAX KCTD13 KLHDC2 KLHDC7A KLHL13 L1CAM LBX2 LDLR LRRC75A MAN1C1 MFSD1 MICB MORN2 MPHOSPH9 MRPS21 MTRF1 MYCT1 NDRG2 NDUFAB1 NLRP11 NOL11 OR4B1 OR4K13 P2RY11 PAPSS1 PAXIP1 PCBP4 PCMT1 PDE6B PHLDB1 PLXNA2 PLXND1 PPP1R15A PRRX1 PSRC1 PTEN RACK1 RAD51 RBFOX2 RBM15 RCOR2 RNF121 S100A13 SEMA4D SHB SLC1A3 SLC29A1 SLC39A13 SOCS6 SOX4 ST3GAL4 STOML2 TAB3 TAC1 TCAP TCIRG1 TGFA THOC5 TIFA TP53INP2 TRIM46 TSPAN32 VAMP8 VCL VPS37A WDFY3 WDR46 WFDC10A YY1 ZCCHC24 ZNF76
Column: EMS117977-supplement-Supplementary_Data2.xlsx-6235_preselected_GeneSets-Unnamed_492
Caption: run the final BubbleMap analysis, we used a total of 24 selected gene sets (**Supplementary Data 2**)

Genes (131): ACKR3 ADAMTSL4 ALDH6A1 AP3S1 AP4E1 AREL1 ARHGAP11A ARHGAP27 ARHGAP31 ARHGAP39 ARL6IP5 AVPR1A C3AR1 CALML4 CAMK2G CCK CCL21 CCR2 CIB2 CITED2 CLDN12 CMTR2 CNOT7 CSTF1 CXCL11 CXCL12 CXCR4 DCLK1 DHFR DPY19L3 EEF2 EIF4A3 EIF4EBP2 ELMO2 EN1 EOMES FABP1 FAIM2 FAM131B FBXW4 FOXJ3 GABBR2 GABRA5 GCHFR GCNT1 GJA5 GPATCH8 GPR107 GPX1 GRB10 GTF3C4 H2AC25 H3C14 H6PD IFITM1 IL1RAP IL36B INSR KCTD5 KHK KLK5 KPNA1 LAD1 LDLR LGALS1 LIPT1 LRIG1 LRRC26 MACO1 MAPKAPK2 MFRP MMP8 MRPS24 MRPS27 MRPS34 MTM1 MXI1 MYC MYH1 MYLK NDRG2 NDUFB7 NDUFS4 NDUFV2 NEFH OR4K17 P2RX4 PCDH11Y PDLIM2 PF4 PICALM PTPN22 PTRH2 PYCR2 RAB5C RACGAP1 RIPK1 RPL7L1 RPS29 SCARA5 SCNN1A SENP2 SHC1 SLC7A11 SNCAIP SPECC1L SRPRA STAT2 STK10 SUCLG1 SUCO TECRL TEF TFF1 TGM3 TIMM17A TMED3 TMEM202 TNF TNFRSF10A TSC22D3 TUBA1B UBE2D1 UNC50 UNC5D USP7 VPS26B VPS4B WNT2 WNT7A ZFAND5
Column: EMS117977-supplement-Supplementary_Data2.xlsx-6235_preselected_GeneSets-Unnamed_493
Caption: run the final BubbleMap analysis, we used a total of 24 selected gene sets (**Supplementary Data 2**)

Genes (135): ABCG1 ADAMTS10 ADAMTSL5 AIFM1 AK5 ANGPTL2 APC APCDD1 AQP3 ART1 ATOX1 ATP2B1 ATP5MF AVPR1B BAIAP2 BCL6 BECN1 BOK CCDC150 CEP89 CHST2 CLEC4E CNOT1 CPLX2 CTDNEP1 CXCL13 CXCR1 CYB561A3 CYP19A1 DAB2IP DEPDC7 DNAJC4 DPP4 DSCAM EFEMP2 EIF2S2 ELK3 ELMO1 EPS15 FADS6 FAM111A FAM133B FAM13B FANCG FLG2 FLT3 FOLR1 FOS FSIP2 GATA1 GDNF GGCX GGT7 GIT1 GLIS2 GPA33 GRB10 GYPC HLA-E HNRNPR HOXD10 HS3ST4 HSD3B1 ICA1 IFITM2 IFNA16 IFNA4 IGFBP5 INPP5F KEL KIFC1 KLF12 KRT34 LARP1 LDHB LEPROTL1 LYPLA2 LZTS1 MAPK7 MED13 MMP3 MMP7 MOB4 MRPS14 MRPS17 MSN MTG1 MYH13 NDE1 NKAIN2 NTN3 OMG OR4N5 OTC PCBP2 PCDH11X PCM1 PDGFA PHC1 PIK3CD PLS3 PLSCR3 POLR2C PPIL3 PRL RGS10 RIN2 RRH RYR3 SASH1 SERPINA7 SEZ6L SIPA1 SLC22A3 SLC25A20 SLC26A6 SLC26A7 SLC2A4 SMAD3 SMIM29 SOCS5 SPRYD4 SPTBN1 SSC5D TBC1D2 TDRD9 THBD THRA TSC1 TSPAN13 UBB VAMP5 VWA5A ZHX2 ZNF609
Column: EMS117977-supplement-Supplementary_Data2.xlsx-6235_preselected_GeneSets-Unnamed_494
Caption: run the final BubbleMap analysis, we used a total of 24 selected gene sets (**Supplementary Data 2**)

Genes (136): ADCY2 AGR3 AGT AIF1 ANKRD17 APOBEC3B ARMC7 ASB2 ATP5MK BCLAF1 BHLHE40 C5AR2 CADPS CCT4 CD276 CDK13 CELF4 CHRM3 CITED1 CLDN14 CMTM8 CORO1C COX6A1 COX6C CPT1B CTNNA3 CTNNBIP1 CTNND1 CXCL14 DAZAP2 DCAF4 DCD DEAF1 DNAJA3 DROSHA DSP EDNRB ERMP1 EXOSC4 F5 FAM89B FCN3 FGD6 FGF10 FLOT2 FRMD5 GCFC2 GPRASP3 GSK3A HCLS1 HLA-C IDH3A IFITM3 IGF2 IL36R IMPACT INF2 IRF1 ITPR1 JOSD1 KCNG1 KLF2 KLK5 LDHB LMNA MBD6 ME1 MRPL42 MSH5 MYH14 NBPF8 NDUFA6 NDUFS1 NIM1K NIT1 NKX2-1 NKX3-1 NPEPL1 NPY5R ODC1 OR11G2 P4HB PCGF5 PCSK4 PEG3 PGRMC1 PHF6 PHKA1 PIKFYVE PITPNM2 PLEKHA1 PLG PRKD2 PSMA1 PSMB4 PSMB6 PSMB7 PSMC1 PSMD1 PSMD2 PVR RAB22A RAB3A RANBP3L RAP1A SASH3 SELENON SETD3 SHC3 SLC25A21 SLC25A47 SLC25A53 SLC26A9 SLC7A6 SNRPF SPAG5 SPNS1 SRGAP2 STXBP5 TAGLN TGFB1I1 TIGD6 TLR8 TNC TRAF3IP2 TRAF4 TUBB2B UBE2C WARS1 WDR13 WDR83OS WIPF1 WNT3 XCR1 ZC3HAV1 ZGRF1
Column: EMS117977-supplement-Supplementary_Data2.xlsx-6235_preselected_GeneSets-Unnamed_495
Caption: run the final BubbleMap analysis, we used a total of 24 selected gene sets (**Supplementary Data 2**)

Genes (136): AAMDC ABHD5 ABTB1 ACOD1 ADGRB2 AMBP AMELY ANKFY1 ATP2A3 ATP6V0A2 B4GALT6 BBC3 BLOC1S3 BMP7 BMPER C9orf40 C9orf85 CACNA1D CALB2 CBFA2T3 CCDC39 CCND2 CD244 CHPT1 CMC4 CNRIP1 CORO1B CRIP1 CTNNB1 CTPS2 CXCL2 DNAJC18 DNMT3A DPAGT1 DPEP1 DUOXA2 DZIP1 EFNB1 EIF3G EP300 EPHA2 FGF12 FLOT1 FOLR1 GABRE GAD1 GADD45GIP1 GC GLRA2 GOLPH3L GPX1 GSPT1 HCCS HECW2 HPRT1 IFITM5 IFNA2 IFNA8 IFT20 IGSF3 JCHAIN KLF14 KRTAP21-1 LAGE3 LDLRAP1 LRRC1 LTA MAPT MC1R MLF1 MMP3 MYH3 MYOD1 NCF1 NDUFA2 NDUFAF6 NFIX NLE1 NLGN4Y OGDH OR2Z1 OR5AU1 PDE4B PDE9A PDHA2 PDX1 PHB1 PLA2G1B PMM1 POLDIP3 POU3F2 PRKCA PRKCE PSENEN PTPRK PYCR3 RAB3B RBFOX2 RDH8 RELA RGS9 RIN2 RSRC2 RUFY1 SDHA SERPING1 SKIDA1 SLC18A1 SLC25A24 SLC48A1 SLC4A5 SMPD4 SNX7 SPAG9 STXBP1 STXBP2 TANGO2 TGFB1 THEMIS TMEM214 TNFRSF21 TNFRSF4 TRAF3 TSPO TTLL12 TUSC3 UBE2E3 UBXN4 UQCC2 VAMP2 VAV2 WFS1 YIF1B YWHAZ ZCWPW1 ZFP36L1
Column: EMS117977-supplement-Supplementary_Data2.xlsx-6235_preselected_GeneSets-Unnamed_496
Caption: run the final BubbleMap analysis, we used a total of 24 selected gene sets (**Supplementary Data 2**)

Genes (136): ABL1 ACTG1 ACTG2 ACTR1B ADAMTS9 ADH1C AP1G1 APOH ARL6IP4 ARPP19 ASTL BNIP3L BPGM BRD8 C1QBP C2CD4C C5AR2 CACNA1A CALM3 CASP10 CAV1 CCNE1 CEP135 CFTR CHST2 CIMAP2 CMTM4 CNGB3 CP CPNE6 CRMP1 CX3CL1 CXCL3 CYB5A DAB1 DAPK1 DCK DCSTAMP DOCK9 DRD2 EFTUD2 EIF3J ENTPD1 EPS15L1 FAM229B FAM76B FILIP1 FKBP11 FN1 FRMD5 FRY FZD4 GAL GATA6 GDAP1L1 GLI2 GP1BB GPD1 GPER1 GPR158 H3C2 HJV HLA-C HLA-E HMGCR HNRNPC IFITM2 IL12B IMP3 ING4 INSR IRF9 JAK2 KCNMB4 KRT27 KRTCAP2 LAMA1 LENG9 LEPROT LPGAT1 LSM7 LTA MAP3K8 MKLN1 MRPL2 MTAP MYMK MYO18A NCK1 NCKAP1 NEBL NEDD1 NID1 NLGN2 NRAS OAT OCSTAMP OR4M2 PCDH17 PCDHA7 PCDHAC2 PEMT PHC1 PIK3AP1 PRKAR2B PTCH1 RAB11FIP5 RBL2 REEP3 RFX4 RNF7 RPS23 SART3 SAT1 SHC3 SLC12A8 SLC22A7 SLC6A4 SPAST SPATA19 SUMO1 SYTL2 TAF9B TFDP2 TIMP4 TMEM234 TNRC6B TOMM70 TYRO3 UGT2B15 UTRN VOPP1 VRK3 XBP1 XCL1 ZNF703
Column: EMS117977-supplement-Supplementary_Data2.xlsx-6235_preselected_GeneSets-Unnamed_497
Caption: run the final BubbleMap analysis, we used a total of 24 selected gene sets (**Supplementary Data 2**)

Genes (132): AFAP1L1 AGER AP3M2 ARHGAP27 ARHGDIG ASMT ASPM ASS1 ATP10A ATP6V0D2 BCR BMP1 BRPF1 CAV3 CHDH CHGA CMAS CNGA4 CNN3 COX4I2 CTH CXCL5 CYB5A DDX60 DHFR2 DOCK1 DUSP8 DVL2 DVL3 ELOB EXO1 EXTL2 FADD FASTKD2 FCN1 FILIP1 FLG FPR3 GALNTL5 GDNF H3C8 HBD HEBP1 HK1 HLX HMGXB4 HSDL1 IDH1 IFNB1 IFT25 IL1B IL21 IQCC IRS2 ITGB2 JAG1 JAM3 JHY JOSD1 KCND3 KCNH2 KCNK6 KCNMA1 KIF11 LDB1 LILRB2 LTA4H MAD1L1 MAPK14 MBIP MED12L MORF4L2 MRPS27 MS4A1 MYL11 MYLK2 MYO10 MYPN NCF2 NEUROG3 NR1D1 NRXN3 NTS NUBPL OLIG1 OR2A4 OR4F6 OR6S1 PCDH18 PCDHB16 PCGF5 PDK4 PDZD11 PICALM PIGL PIK3R3 PMP22 POU2AF1 PPOX PRSS8 PTHLH PTK2B PTPRM RAG1 RNASE7 RPL26 SEMG2 SERINC3 SGMS2 SLC25A14 SLC25A38 SMARCD3 SNRNP25 SNX10 SSBP3 STAT2 STIP1 THEMIS2 TLCD5 TMEM50A TOMM22 TPM1 TRPM8 TUBA4A UCP3 USP11 VAMP1 VAMP3 VHL ZC3H12C ZDHHC22 ZNF148
Column: EMS117977-supplement-Supplementary_Data2.xlsx-6235_preselected_GeneSets-Unnamed_498
Caption: run the final BubbleMap analysis, we used a total of 24 selected gene sets (**Supplementary Data 2**)

Genes (134): AARSD1 ABCC5 ABCE1 ACAT1 ADAM12 AGTR2 ANK3 ANXA8 ARG2 ATF3 ATP1B3 BIN2 C17orf58 CACNB4 CAMK2B CAMK2D CASK CASP5 CASP8 CBLL2 CCDC22 CDH3 CDH4 CENPV CNGA1 CNGA3 CXCL6 CYP1A2 CYP2D6 CYP4F11 DDX47 DHDH DOCK6 DUSP3 DYNLRB1 EFCAB11 EIF5B ERMP1 FAM76A FAP FGG GPC5 GSTP1 HADH HLA-E HOOK1 IFNGR1 ITGA1 ITPKC ITPRIPL1 KCNE3 KCNK4 KIRREL1 KLHL24 KLRC4-KLRK1 LAMC2 LDB1 LEAP2 LEPR LHX3 MAD2L2 MAGI1 MCM6 MDH2 MYCT1 MYD88 MZB1 NOD1 OPRM1 OR4F15 OR5T3 OXSR1 P3H4 PCDHAC1 PDE2A PDE4D PGBD3 PHIP PLK1 PNMA5 POLE4 PPIG PPP1CC PRDX2 PRKACA PRKX PTPN22 PXDN RABGAP1 RBM15B RBMS2 RCC1L RGN RHOT1 RICTOR RNASE13 RPL36 RPL3L RRAD RRP9 RUVBL1 S100A4 SAP30 SCN3B SCRN3 SLC25A6 SLC38A9 SLIT3 SLITRK1 SOCS1 SPOCK2 STEAP4 SUSD6 SZRD1 TACSTD2 TAGLN TCF7 TDRD7 TFPI2 TIMM17B TLR1 TLR2 TMEM59 TNPO2 TRIB2 TTLL12 UBE2B VAMP2 VDAC1 WNT2 WNT2B ZC3H12A ZCCHC24 ZNF281
Column: EMS117977-supplement-Supplementary_Data2.xlsx-6235_preselected_GeneSets-Unnamed_499
Caption: run the final BubbleMap analysis, we used a total of 24 selected gene sets (**Supplementary Data 2**)

Genes (135): ADA ADGRG6 AFG3L2 APOA2 APOC4 APP ARHGAP24 ATP1B2 BAK1 BCL11A C14orf93 CASP8 CATSPERD CCDC50 CCNA1 CD109 CD164 CD244 CFAP251 COPE COX10 COX7C CPLX1 CRTAC1 CRYGC CSPG4 CXCL8 CYP2W1 DAZAP1 DBI DMXL1 DRC3 DUT ECH1 EFS EIF5A ELOVL1 ERO1A EYA4 F2RL3 FBXW4 GABRQ GEN1 GGCX GGTA1 GNA14 GSN H3C8 HAUS8 HTN3 IFT43 IGSF3 INHBA IPO4 ISCA1 ITGB8 ITPR1 JAGN1 KCNMA1 KCTD4 KIF1B LBP LDB3 LDHB LGALS3 LGI4 LHCGR LONRF1 LTA MAPKAP1 MARCHF2 MICB MOCS2 MPO MYOG N4BP3 NCKIPSD NDUFB6 NEMF NFE2L3 NFS1 NMT1 OR1C1 PAG1 PAK5 PDGFB PEX13 POU2F2 PRPF8 PRRG2 PTP4A3 PUM2 RBM15 RBM3 RELN RENBP RESF1 RPL36 RPS26 RPTOR SBF2 SDHA SESN2 SHMT2 SIX4 SLAIN1 SLC10A2 SLC22A4 SLC25A18 SOCS1 SOX4 SPARC SPEF1 STAR SVEP1 TAX1BP1 TGFBR2 TIPE1 TNFRSF1A TOMM70 TOX2 TXNRD2 UAP1 UGGT2 UNC79 UQCC2 VGF VPS35L WAS XCL1 XRCC6 ZBED8 ZDHHC14 ZEB1 ZMYM2
Column: EMS117977-supplement-Supplementary_Data2.xlsx-6235_preselected_GeneSets-Unnamed_500
Caption: run the final BubbleMap analysis, we used a total of 24 selected gene sets (**Supplementary Data 2**)

Genes (134): ACAD11 ACTB ACTR1A ADTRP AGPAT5 ANGEL1 ANOS1 ANXA8 APPL2 ARL2 ARMCX2 ATP1A1 ATP5MF BHLHE41 BMPR2 BNIP3L CALM2 CALU CASK CASP8 CAV1 CBX4 CCL7 CD180 CD80 CEBPE CELA1 CFLAR CLIP1 CNIH1 CNTN1 COL1A2 COL26A1 COX5A CR2 CUEDC1 CXCL9 CYP4F2 DNAJC7 DOCK4 DTNB DYNC1I1 DYSF ECHDC2 ELP1 EMC4 ENDOG FCHSD2 FIG4 FITM2 FOXP2 GATA2 HJURP HLA-A HMGB3 IFNB1 IFNGR2 IGSF6 IL13RA2 IL31RA IRS1 ITIH6 KCND1 KCNQ2 KLF12 LDB2 LDLRAP1 LIN28B LYST MAP2K2 MED1 MRPL10 MYC MYOCD MYOM1 NAV2 NEDD4L NFKB2 NOTCH1 OR7G2 OR8A1 PANK3 PCDHB13 PDZK1 PER2 PERP PFKP PIGN PKP3 POLH PPY PRKCH PTPRD PTPRG QKI RAD23B RASGRP4 RBMS3 RHEB RIPK4 RNASE3 RPS17 RRS1 RYR2 SDCCAG8 SH3BGR SLC25A12 SLC36A2 SLC39A7 SSH3 STXBP3 SULF2 TAB1 TAF2 TBK1 TCF3 TGIF2LX TIMM17A TMED5 TMEM26 TNIP1 TNRC6A TOMM34 TPO TRAPPC14 TSPAN31 TUB TUBB4B UBQLN2 UEVLD VARS1 VSIR ZEB2 ZNF280B
Column: EMS117977-supplement-Supplementary_Data2.xlsx-6235_preselected_GeneSets-Unnamed_501
Caption: run the final BubbleMap analysis, we used a total of 24 selected gene sets (**Supplementary Data 2**)

Genes (135): ABCA12 ACTR2 ADI1 AKR1B1 AKT2 ALK ALOX15 ANO1 ANOS1 ANXA1 ANXA11 AP1S3 APOBEC1 ARID4B ATL3 ATP5F1E BBOX1 BNIP3 BNIP3L C8orf44-SGK3 CA3 CADM1 CALCA CCDC6 CCR4 CD244 CDK7 CELA2A CFAP119 CFL1 CHMP6 CIDEB CLEC4E COL15A1 DAD1 DAPK3 DBF4 DDX19A DHH DNMT1 DRAM1 ETV1 EXOC8 FAM110D FAM131A FAM32A FGF19 FXR2 G6PC1 GAPDH GSK3B GSTK1 HLA-DOB HOXC9 ICAM1 IER3 IFNA7 IKZF4 IL37 IRF1 JUND KCTD6 KLF13 KLHL2 KPNB1 LDHA LGMN LMOD3 LPCAT3 LRRC8A LTA MAGIX MAP2K5 MAPK1IP1L MCM8 MMP14 MPP1 MRPL51 MSL1 MYL6 NARS1 NCALD NFKBIB NOD1 NUDT5 OLIG3 OR7G3 PCBP2 PDE4D PDK3 PF4 PHETA1 PLGRKT POFUT1 POU2F2 PRKCQ PRKN PSMD7 PTGER3 PVR RASGRP1 RCVRN RIN3 ROBO3 SCP2D1 SELENBP1 SFRP4 SHOX2 SLC25A35 SLC34A3 SLC6A9 SLC9A2 SLIT1 SMPX SPAG1 SRP54 SSMEM1 SSX2IP STATH STING1 SUPT16H SUV39H2 TAF5 TGIF2 TGIF2LY TICAM2 TMEFF2 TMX1 TNFSF9 TNIK TNNT2 TTN UBA52 UBE2B UBQLN2
Column: EMS117977-supplement-Supplementary_Data2.xlsx-6235_preselected_GeneSets-Unnamed_502
Caption: run the final BubbleMap analysis, we used a total of 24 selected gene sets (**Supplementary Data 2**)

Genes (135): ABCD3 ACLY ADARB1 AGFG2 AKT3 ANK3 AQP2 AQP9 ARHGAP6 ARRDC1 C6orf89 CAMK2D CAPN1 CBS CBX8 CCDC43 CCL2 CCNE1 CCNH CD2AP CELA2B CHL1 CHRDL1 CLEC4C CLGN CNTLN COA6 COLEC10 CORO1C CTNNB1 CTNND1 CX3CR1 CYBB CYP26B1 DAB2IP DDX60 DEFB130A DGAT1 DIAPH3 DNAJA3 DOCK8 DUSP1 EBI3 ENDOG ESRP2 FAM107B FLOT2 FUT8 GIPC1 GNA15 GOPC GPD1 GSDMD GSTO2 HBP1 HDAC5 HDC HILPDA HMGB4 ICAM1 IL10 IL33R IL36G INPP5F INPP5K INTS2 IRF2BP1 IRS1 ITGA6 ITM2C JPH4 KLF5 LAPTM4B LAT LGI2 MED26 MFAP3L MYO5C NCAM1 NCEH1 NCKAP1 NPY1R NRSN2 NSF OGN OGT OR2W1 OR51E2 OR7A10 PAPPA PCDH12 PCDHA9 PCYOX1 PDCD6 PELO PHB2 PI4K2A PICK1 PISD PLA2G4A PLA2G4B POF1B POGK POLG PPP1R21 PRELID1 PRKCQ PRSS27 RAP1GAP RBIS RELA RFTN2 RXFP1 SCN5A SFTPB SIN3A SLC13A3 SLC25A35 SLC35A2 SLC39A9 SNW1 SNX3 SOX4 SSUH2 STAMBPL1 TGS1 TMED10 TMEM147 TMTC2 TNFRSF8 TP53BP2 TRIM54 USP2 VAV2 WWC2
Column: EMS117977-supplement-Supplementary_Data2.xlsx-6235_preselected_GeneSets-Unnamed_503
Caption: run the final BubbleMap analysis, we used a total of 24 selected gene sets (**Supplementary Data 2**)

Genes (133): ACTR1A ADA ADAMTS2 ANKRD27 ANO3 ANXA2 APOF ARF3 ARRB2 ARSB ATOH8 ATOX1 ATP13A2 ATP2A2 AZI2 BCL6 BLOC1S1 C8A CA5B CAB39 CBL CCDC120 CCDC47 CCL3L3 CCNB1 CCNDBP1 CD86 CDK5RAP3 CELA3A CLEC4E COMMD3 COQ10A COX6C CPD CPS1 CTSL DAD1 DAZAP2 DIPK2A DNAJA3 DUSP3 EDA EIF3M EIF4E EIF5B ENDOG F3 FKBP10 FURIN FUT7 GARIN6 GBX2 GHITM GPR3 GSK3A GSN HEBP2 HERPUD1 HFE HOXC6 IER5 IL12B INO80E JUNB KANK2 KDELR2 LRRC14 MACF1 MSRA MUCL3 MYH11 MYO3B NAGS NCK2 NCKAP1 NCOR1 NCOR2 NDN NDUFS1 NFAT5 NSD2 NUDT7 NUFIP1 OR8J3 OTOF PCDH15 PCDHB5 PDGFC PEX16 PHB2 PIK3AP1 PLAU PLSCR1 PNPT1 POFUT4 POLD4 PRELID3B PRXL2C PSEN1 PTPRR RAB11B RANBP3 RHOG ROR1 RPL36 RPS6KA3 SAMHD1 SAMSN1 SCMH1 SCN1A SCO2 SFXN3 SIGMAR1 SIRT6 SLC25A1 SLC30A3 SP5 SPTA1 SRSF3 STAT2 SYNGR4 SYT9 SYTL1 TBC1D23 TF TINF2 TMEM71 TNFRSF14 TSEN54 TTLL12 UCK2 VSNL1 ZP2
Column: EMS117977-supplement-Supplementary_Data2.xlsx-6235_preselected_GeneSets-Unnamed_504
Caption: run the final BubbleMap analysis, we used a total of 24 selected gene sets (**Supplementary Data 2**)

Genes (131): ABCB1 ADAMTS5 ADGRG3 ANXA1 ARF3 ARPC2 ARRB1 ATP5MC2 ATP6V0D1 ATP6V1A ATP6V1H BCOR BIN1 BST2 BYSL CBX3 CCR1 CD163L1 CELA3B CFAP36 CLGN COL24A1 COMT CTPS1 CTSG CYP26B1 DEFB129 DNMBP DNPEP DRD1 EGF EGR2 ELANE EYA1 F3 FAM124A FASLG GAL3ST1 GATA2 GATM GDNF GOT1L1 GSK3A GUF1 HAVCR2 HDAC6 HFE HLA-E HNRNPH2 IL13RA1 IL1B ILF2 ITGA2 ITGB3 KANSL1 KDM3A KRTAP16-1 L2HGDH L3MBTL3 MAFF MAP3K9 MAPK1IP1L MRPL24 MTFR1 MTNR1B NECAP1 NEK6 NOSIP NQO2 NREP NRP1 NUCLEOLIN OR10K2 PCDH20 PDLIM1 PHACTR1 POP7 POU4F2 PPARG PRDX1 PRKAA2 PRKACA PRKACB PSMD12 PTGR3 PTPN2 PTPRO PYGL RAB11FIP4 RAB38 RCOR1 REEP6 RELCH RGN RHOC RPS13 RUNX1 SAG SALL1 SDC1 SEC22C SERPINA4 SERPING1 SFPQ SFTPC SLC25A17 SLC6A12 SNN SPDEF SPIC STING1 TCEA3 TFDP1 TLE1 TMX3 TNFAIP3 TNFRSF13B TOM1 TP73 TPM3 TRPS1 TWF1 UBTD1 UCHL3 WDR82 WNT3 WNT6 XCL1 ZNF268 ZNF609 ZSCAN25
Column: EMS117977-supplement-Supplementary_Data2.xlsx-6235_preselected_GeneSets-Unnamed_505
Caption: run the final BubbleMap analysis, we used a total of 24 selected gene sets (**Supplementary Data 2**)

Genes (131): ACTR3 ADAMTS6 ADIPOR1 AIFM3 ALCAM ALS2 ATG14 ATP5F1A ATP6V0E2 BBX BCL2L11 BCL6 BHLHE22 BSND CA4 CACNA1A CACUL1 CALU CAPG CD163 CETN2 CHPF2 CNPPD1 CNTF COIL COL9A1 COLEC10 COPS9 COQ4 CPAMD8 CRB3 CSNK1D CUL4B DEFB129 DLD DRD2 DYRK3 EGFL6 FAM131A FFAR1 FLOT2 FOXA2 GBP4 GFM2 GJB6 GNRH1 GPR34 HDGF HFE HIBADH HK2 HOXC6 IL13RA2 IL15 IP6K1 KALRN KCNK13 KLHL1 KRT12 KRT73 LGALS1 MAP2K6 MCOLN1 ME1 METAP2 MFSD2A MIPOL1 MLLT6 MYOCD NDUFB1 NDUFB2 NEU1 NKG7 NKX2-1 NOS1 NR1H4 NREP NRXN2 OBI1 OR10K1 P2RY12 PAM16 PBK PCBD1 PDGFC PDIK1L PGA3 PIK3R3 POLR3C POU4F2 PPM1M PPP2CB PRDX1 PRDX4 PRKCE PSMA5 PSMB2 PTPN22 RAB11FIP3 RBMY1A1 RFTN1 RPL26L1 RPL39 S100B SAC3D1 SCN2B SCO1 SEMA4C SLC25A10 SLC25A20 SLC25A27 SLC35C1 SLC40A1 SLPI SORL1 SOX12 SOX18 TAC1 TANGO2 TENM2 TF TIMM17B TNNI1 TUB UNC45B VASP VSNL1 YY1 ZC3H8 ZMYM4 ZNF593
Column: EMS117977-supplement-Supplementary_Data2.xlsx-6235_preselected_GeneSets-Unnamed_506
Caption: run the final BubbleMap analysis, we used a total of 24 selected gene sets (**Supplementary Data 2**)

Genes (128): ALOX5AP ANKRD55 ARF6 ASIC4 ATXN7L2 BCL2 C5orf24 CALCA CANT1 CARHSP1 CASZ1 CBY1 CCDC198 CCK CCL5 CD9 CHAC1 CKS2 CPN2 CPXM1 CSRP1 DAB2IP DDX27 DHPS DLD DLX5 DNAL1 DOCK8 DPAGT1 DRG1 DYNLT3 EAF1 EBI3 EGFL7 EIF1 EIF4G1 ENDOG EPHA4 EVI5L EXOC2 FCGR1A FMN1 FOXRED1 GABARAP GATA2 GDAP1 GHR GNAI1 GPSM1 H3-3B H3C6 HAGH HCN3 HMGCR HSPA9 IL13RA2 IL17C IL18RAP IL27RA IL4R IL6R ITGB5 KDM1A KIT KLHL24 KRT14 LAMB1 LANCL1 LBX1 LSS LY9 MAP2K2 MAVS MEPCE MERTK MSH3 MYOD1 MYOF NASP NEK2 NOL4 NR3C2 NUCKS1 OR13C5 OR6Y1 OTX2 OXTR P2RY4 PARD6B PLK2 PPP1CA PRKACA PRKACB PRKAG1 PTGFRN PTGR3 RAB11FIP5 RAB5A RAPGEF3 RELB RFX3 RHOV RNF38 RPN1 RWDD1 SCARB1 SEMA7A SLC17A2 SLC25A22 SLC25A6 SLC8B1 SPAG9 ST6GAL1 STING1 SYNGR1 TBC1D25 TGFBRAP1 TIMM8A TM7SF2 TMEM165 TNNI2 TNNT1 TP63 UBL3 UGT1A7 USP14 UTRN VXN
Column: EMS117977-supplement-Supplementary_Data2.xlsx-6235_preselected_GeneSets-Unnamed_507
Caption: run the final BubbleMap analysis, we used a total of 24 selected gene sets (**Supplementary Data 2**)

Genes (130): ADH7 ADIPOR2 AP2A2 ARC ATF4 ATP6V1C1 AXIN2 B4GALT1 BBS4 BNIP1 C7 CABP7 CARD14 CCDC141 CCDC175 CCM2L CDK4 CGN CHRNG CKS1B CLASP2 CRPPA CSF3 CST1 DACT1 DDX19A DGKB DHRS1 DNAJB11 DSG1 DTNA DUSP6 ECE2 EGFL8 EGR1 F7 FAM111A FCGR3A FCRLB FN1 FOXA3 GNAS GPRC5B GSE1 GSTCD HINT2 HMG20B HPX HSP90AB1 HTRA1 IFT27 IL1A IL26 INSIG1 KCNJ2 KIF14 KLHL13 KLHL7 LANCL1 LTA MARCKS MCM5 MLLT11 MON2 MRPS18A NDUFS3 NEB NMNAT1 NRAS NREP NRG2 NTSR1 NUFIP2 OLIG2 OPN1SW OR6K3 ORMDL3 P4HB PAWR PBOV1 PCDH12 PCNA PEA15 PGK1 PHB2 PIK3R1 PMPCB PORCN PPP1R14C PRKAG2 PSMA3 PSMB4 PTGER3 PTPN3 PYCR2 RAB33A RAB40B RAMP2 RHPN2 RIGI RIPPLY1 RYR1 SARS2 SC5D SERPINB9 SERPINH1 SH3GLB1 SLBP SLC16A12 SLC26A7 SLC51A SLC9A1 SNAI1 SNCA SORCS2 SRC SRPRB STMP1 STX8 TFAP4 TM7SF3 TMPO TP53 TREML1 TRIM6 VAMP1 VAMP7 XCL2 ZBTB18 ZHX2
Column: EMS117977-supplement-Supplementary_Data2.xlsx-6235_preselected_GeneSets-Unnamed_508
Caption: run the final BubbleMap analysis, we used a total of 24 selected gene sets (**Supplementary Data 2**)

Genes (130): ACHE ADAMTS13 AHCTF1 ALOX15B AMN APEX1 APEX2 ARPP19 ASAP1 ATP6V0A2 ATXN1 BRCA1 C2CD4A C3 C5orf46 CAPN14 CASP8AP2 CATSPER1 CBR3 CD46 CD84 CDK14 CELSR2 CETN2 CISD1 COL4A4 COL4A6 COMMD3 CST11 CYP2E1 DAB2IP DMRT1 DOCK7 DTNBP1 EIF2AK2 ELP2 EMSY EPGN ESRRA F3 F8 FAM131B FSIP1 GADD45B GPRC5C H3-4 HDGF HESX1 HK1 HNRNPA1 HSPA1A HTR7 ICAM3 IFNA10 IGDCC3 IKZF2 IL1B JAML KRABD3 LDOC1 LGALS3 LIMA1 LNPEP MAP3K7 MAPK14 MCUB MLLT3 MPV17 MRC1 MS4A8 N4BP2L2 NAMPT NDST4 NDUFB5 NPAP1 NRXN2 OLIG2 OR2L8 OR2Z1 P2RY2 PATZ1 PCDH12 PDK1 PITX2 PLXNB2 PLXNB3 PPP1R3A PRADC1 PRKN PSEN1 PSMD7 PTPN22 PXDC1 RALBP1 RASSF10 RFTN1 RGS16 RHO RNF4 RPL41 RPP14 RPS4Y1 RRP7A S100B SERTAD4 SEZ6 SHOX2 SLC10A1 SLC26A3 SLC2A6 SLC39A14 STOML2 SYCE2 TLR8 TLR9 TMED10 TMEM14A TMPRSS4 TMX1 TNFRSF12A TRNT1 TSLIG3A TXN VAV1 VWA8 WDR48 XCL1 YWHAH ZNF184 ZNF219
Column: EMS117977-supplement-Supplementary_Data2.xlsx-6235_preselected_GeneSets-Unnamed_509
Caption: run the final BubbleMap analysis, we used a total of 24 selected gene sets (**Supplementary Data 2**)

Genes (122): ABL1 ACKR3 ACSL3 ADAM15 AK2 APOLD1 ARHGEF2 ATOH7 ATP2A2 ATP5PO BIRC2 CALCA CALD1 CAP2 CD40 CD74 CLK2 CNOT7 COPS7A COXFA4 CPB2 CREG1 CST2 CTNNA3 CYCS DCAF4 DGKQ DHCR7 DOCK3 EDNRB EHF EPHA7 EPO ESYT2 FAM162B FHOD3 FOXN1 FOXP1 FYN GAD2 GALNT3 GORASP1 GPR142 GPR85 HADHA HAND1 HLA-DQB1 HLA-E HMGCS1 IFT43 IL18 ILF2 IPO13 ITGA3 KCNMB2 KLHL11 LIME1 MED1 MED13L MIMS1 MRPL48 MTX1 NACA NDUFA5 NDUFS7 NEFM NFASC NFATC4 NPHP4 OR2AK2 OXER1 PACSIN3 PCDHGB6 PCK2 PEMT PIK3C2A PLA2G2E PNRC2 PPP1R15A PTBP3 PTPN4 PTPRT RAB29 RAB43 RAG1 RPH3AL RPS19 RPS21 RXRB SACK1F SDHAF1 SEMA3E SIK3 SIPA1 SLC25A25 SLC25A31 SLC35A1 SLC4A1 SMPD1 SMPX SOBP SOD1 SPN ST7L STAP1 SYNE1 SYT2 TENT5B TGFBR3 TINAGL1 TNFRSF14 TNXB TRIM41 TRIP13 TTC7A UBE2E2 UNC13C USP20 VCAN VWF XCL2 YKT6
Column: EMS117977-supplement-Supplementary_Data2.xlsx-6235_preselected_GeneSets-Unnamed_510
Caption: run the final BubbleMap analysis, we used a total of 24 selected gene sets (**Supplementary Data 2**)

Genes (128): AAMDC AARS2 ACSS1 ACTL7A ADAM15 AGTR2 AKR1B15 ALAD ARIH1 ARMC6 ATP12A ATP5MJ ATXN1 BDNF BIRC2 C1QTNF1 CALM2 CASP4 CC2D2A CD40 CD46 CDKN3 CHCHD10 CHRND CIDEA CLDN10 CLIC2 CMPK2 CMTR1 COP1 COPS2 COPS7B CREBZF CST3 DHODH DNAI1 DPF3 EREG ERRFI1 FAM174A FHL2 FKBP1A FZD6 GBP2 GCGR GIPC2 GLG1 GSK3B H1-0 HDAC4 HIGD2A HLA-DQB1 HR HSPA9 IFITM10 IL1R1 IL31RA KANK2 KCNA1 KLHL20 KRTCAP2 LCK LGI1 LTF MAGEL2 MCF2 MDH1B MED16 MLX MRPL27 NCSTN NDST2 NDUFA6 NECTIN1 NRK NTRK1 OCRL OPHN1 OR2L3 OR5F1 PALLD PARD6A PCDH15 PDCD6 PDLIM1 PLEK POR PPP1R13B PTAFR PTK2 PYCARD RAB11B RAB39B RELA RNF6 RPL36AL S100Z SACS SELENON SFN SH3KBP1 SHPK SLC17A7 SLC6A8 SMIM3 SMPD2 SOCS1 SPA17 SPAG8 SPOCK2 SRSF5 TAGLN TENM1 TF TGFB2 TIMP4 TLR9 TMEM258 TNFRSF14 TNFRSF25 TNFSF11 TRIB1 TRIM32 VAV3 VDAC2 VGLL4 WWC1 ZBTB22
Column: EMS117977-supplement-Supplementary_Data2.xlsx-6235_preselected_GeneSets-Unnamed_511
Caption: run the final BubbleMap analysis, we used a total of 24 selected gene sets (**Supplementary Data 2**)

Paper: PMC7610367 (part 26 of 42)
